Paper: PMC5530419
Source: Rummagene, which extracts columns of genes from supplementary tables. Genes are given as human symbols even where the study used another organism, and not in the table's order.

Column: JIR2017-1975902.nxml--Unnamed_0
Caption: Depicted in **Table 1**  Cytokine secretion (±SEM) in 24 h washed-out supernatant by IL-15 designer DC. DC: dendritic cell; DL: detection limit; EP: electroporated; IFN: interferon; IL: interleukin; SEM: standard error of mean; TNF: tumor necrosis factor. ∗∗p < 0.01 (compared to mock EP DC) (n = 6)(pg/mL)IFN-α2aIFN-γTNF-αIL-4IL-6IL-10IL-17IL-18
Genes (5): IL10, IL17A, IL18, IL4, IL6
